Paper: PMC9911794
Source: Rummagene, which extracts columns of genes from supplementary tables. Genes are given as human symbols even where the study used another organism, and not in the table's order.

Column: LSA-2022-01702_TableS4.xlsx-DSS_GA10ugmlvsDSS_up_KEGGenrich-geneID; LSA-2022-01702_TableS4.xlsx-DSS_GA10ugmlvsDSS_up_KEGGenrich-geneName
Genes (22): SIK1, CEBPA, HSD17B2, ACOT1, MLXIPL, ITPKA, CACNB3, MMP3, HES6, ENO2, ENDOG, ATG101, SLC24A4, HYAL3, IL33R, C5AR1, VIM, MT1F, PTPN6, NDUFA13, ADCY1, BNIP3
